Source: Rummagene, which extracts columns of genes from supplementary tables. Genes are given as human symbols even where the study used another organism, and not in the table's order.

Genes (6): CD80, ENPP3, NDUFA2, NDUFA5, NDUFA6, NDUFB4
Column: 12960_2021_563_MOESM1_ESM.docx-2-Unnamed_0
Caption: such as the hardware facilities of medical institutions, regional customs and culture (Additional file **1**)  Additional file 1. Questionnaire for this study

Genes (9): C12orf57, C2, C3, C4A, C5, C6, C7, C9, SUPT20H
Column: 12960_2021_563_MOESM1_ESM.docx-3-Unnamed_0
Caption: such as the hardware facilities of medical institutions, regional customs and culture (Additional file **1**)  Additional file 1. Questionnaire for this study

Paper: PMC7910782
